Gene lists read by software from the paper's tables and supplementary files (Rummagene). Names were converted to human gene symbols, whatever the organism studied; row order is not kept.

Genes (231): ABRACL ACADSB AFF3 AGR2 AGR3 AKR7A3 ALCAM ALDH2 ANKRD30A ANXA2 ANXA3 AR AREG ARHGAP29 ARPP19 ATP1B1 ATP5MK ATP6V0B ATP6V0E1 AURKAIP1 AZGP1 BAG1 BATF BIK BIRC3 BLVRB BSPRY BUD31 BZW1 C19orf33 CA12 CALM2 CAPG CAPN8 CARHSP1 CCN1 CCND1 CD24 CD99 CDA CEACAM6 CFD CHCHD2 CHMP2A CHMP4B CHMP5 CIAO2B CIB1 CLDN4 CLDN7 CLIC1 COX17 COXFA4L3 CP CRABP2 CRB3 CYB5A CYCS CYSTM1 DCDC2 DEFB1 DEGS2 DSTN DUSP4 EDF1 EDN1 EFHD1 EIF4EBP1 ELF3 ELOC ELOVL5 EPB41L4B EREG ERO1A ETFA EZR FAM174B FBP1 FILIP1L FOXA1 FSTL3 FTL GADD45B GALNT6 GDF15 GNL3 GOLM1 GOLT1A GPR160 GPRC5A HES4 HGD HSBP1 HSP90AA1 HSPB1 HSPB8 IL32 INHBB INPP4B IRS1 ISG15 ISG20 JPT1 JTB KLF4 KLHL5 KMO KRT10 KRT18 KRT19 KRT8 KRT80 LAMTOR5 LIMCH1 LMCD1 LRRFIP1 LURAP1L LYPD6B MACC1 MAL2 MGLL MGST1 MISP MLPH MS4A7 MYL12A MYL12B MYL6 MYO6 NDUFV2 NECTIN2 NECTIN4 NOL7 NTN4 NUDC OAZ1 ORM1 ORM2 PAPOLA PHB1 PKIB PLAUR PLK2 PLOD2 PMAIP1 POLR2K POMP PRLR PRR13 PRR15 PRSS23 PSMA3 PSMB3 PSMC4 PSMD8 PSME2 PTGR1 PTHLH QPRT RAB11FIP1 RAB27B RAB5C RAD23B RASEF RBCK1 RBM47 REEP5 REEP6 RHEB RHOBTB3 RHOH RHOV RND1 RND3 RPS27L S100P SAP18 SAT1 SCCPDH SDR16C5 SELENOK SELENOM SERP1 SH2D4A SKP1 SLC39A6 SLC3A2 SLC44A4 SLC7A2 SMIM22 SNU13 SNX10 SPDEF SPINT2 SPTSSB STC1 STC2 STEAP4 SULT2B1 SUSD3 SVIP SYTL2 TBX3 TCIM TFAP2A TFAP2B TFF3 TFPI TGFB2 TGM2 TM4SF1 TM4SF18 TMBIM6 TMC5 TMEM156 TMEM208 TMEM45B TMSB4X TOX3 TPBG TPD52 TSPAN13 TSPAN15 TSPAN5 TTC39A UBC UBL5 UCP2 UGCG VSIG2 XBP1
Column: 41698_2024_723_MOESM5_ESM.xlsx-Supplementary_Data4-Unnamed_2

Genes (1079): A1BG A2M AAMDC ABCC9 ABL2 ACAT2 ACTR6 ADAMTS1 ADARB1 ADCY6 ADD3 ADIRF ADM AFF4 AGGF1 AGPAT5 AHNAK2 AHR AIFM1 AIRIM AK4 AKAP13 AKAP7 ALCAM ALDH1A1 ALDH7A1 ALDH9A1 ALX4 AMIGO2 AMZ2 ANAPC11 ANAPC16 ANGPTL4 ANKRD10 ANKRD11 ANKRD28 ANKRD35 ANTKMT ANTXR1 ANXA1 ANXA3 AP1B1 AP1S2 APC APOE APRT AQR ARB2A ARG2 ARHGAP21 ARHGAP29 ARHGDIA ARID1A ARID5B ARL16 ARL4D ARMCX3 ARMCX6 ARPC1B ARPP19 ARRDC3 ASPM ASPSCR1 ATAD2 ATF7IP2 ATMIN ATP5IF1 ATP5PD ATP6V1G1 ATPAF1 AURKA B4GALT4 BAG1 BAMBI BASP1 BATF3 BAZ2B BBC3 BCAP29 BCAR3 BCL2L11 BEX3 BGN BHLHE40 BICD2 BID BIRC5 BLOC1S1 BMP2 BMP5 BNIP2 BNIP3 BNIP3L BOC BRD8 BSDC1 BST2 BTBD3 BTG2 BUB1 BUB1B C12orf75 C19orf33 C1GALT1 C1R C1S C1orf21 C21orf58 C3 C5orf24 C5orf46 C6orf132 CA2 CA9 CACNA2D1 CALCA CALCB CALCRL CALML4 CAMK2N1 CAPG CAPN2 CAPZB CARHSP1 CASK CAV1 CAV2 CAVIN1 CAVIN3 CBX4 CCDC137 CCDC167 CCDC18 CCDC34 CCDC88A CCN1 CCN3 CCNB1 CCNB2 CCND1 CCNH CCPG1 CD109 CD164L2 CD24 CD2BP2 CD44 CD55 CDA CDC20 CDC42EP3 CDC42EP5 CDCA8 CDH19 CDK1 CDK14 CDK2AP1 CDK5 CDKN1C CDKN2C CDKN2D CDKN3 CDYL CEBPA CENPA CENPE CENPF CENPM CENPN CENPU CENPW CEP170 CEP55 CEP95 CERS6 CETN3 CFB CFH CHD2 CHEK1 CHPT1 CKAP2 CKAP4 CKB CLCF1 CLDN4 CLDN7 CLEC11A CLIC3 CLIC4 CLIP1 CLSPN CLU CNDP2 CNN3 CNTLN COA5 COBL COBLL1 COL12A1 COL1A2 COL3A1 COL6A1 COL6A2 COL8A1 COQ9 COTL1 COX20 COX4I1 CP CPE CPQ CRABP1 CREB3 CREB3L2 CREBRF CRIM1 CRIP1 CRIP2 CRYAB CSKMT CSRNP3 CSRP2 CSTA CSTB CSTF3 CTSD CTSL CTSV CTU1 CXCR4 CYB561 CYBA CYBRD1 CYLD CYP26B1 CYP51A1 DAPK1 DCAF7 DCN DCP2 DCUN1D5 DCXR DDAH2 DDIT3 DDX42 DDX5 DECR1 DEF8 DENND11 DENND2B DENND2C DEPDC1 DFFA DGKZ DHFR DHRS11 DHRS4L2 DHX29 DIAPH3 DIPK2A DIXDC1 DLGAP5 DMXL1 DNAJB4 DNAJB9 DNAJC8 DPYSL2 DPYSL3 DSC2 DSG3 DST DTWD1 DTYMK DUS1L DUSP1 DUSP2 DYNLT3 DYRK3 E2F3 EBP ECEL1 ECI2 ECPAS EDEM2 EEF1E1 EFEMP1 EFNA4 EGFR EGLN3 EGR1 EGR3 EHD2 EIF2AK4 EIF2B5 EIF2S1 EIF4EBP1 ELF3 ELN ELOA EMB EMC4 EMC8 EML2 EMP1 EMP2 EMP3 EPAS1 EPB41L2 EPCAM EPDR1 EPHX1 EPS8 ERG28 ERI1 ERLIN2 ERMN ERO1A ERRFI1 ETF1 EZR F12 FADS2 FAIM FAM111B FAM162A FAM171B FAM53C FBLN1 FBN2 FBXO32 FBXW2 FCGRT FDCSP FDX1 FGFBP2 FHL2 FKBP10 FKBP14 FKBP7 FLNA FN1 FOLR1 FOS FOSB FOXC1 FOXD1 FOXK1 FRMD4B FRZB FSCN1 FSTL1 FSTL3 FTL FXYD1 GABARAPL1 GABARAPL2 GADD45A GALNT18 GARRE1 GAS6 GATD1 GBE1 GCDH GCHFR GEM GFOD1 GGH GINS2 GJB2 GKAP1 GLI3 GLI4 GLIPR2 GLS GLYATL2 GNAQ GNG11 GOLGA8B GPAA1 GPC3 GPC6 GPM6B GPRC5A GPT GPX8 GRB2 GRN GSDMD GSN GSTM3 GSTO1 GTF2A2 GTF3C6 GTSE1 GYG1 H1-0 H1-2 H1-3 H1-4 H2AC20 H2AC25 H2AC6 H2AX H2AZ1 H4C3 HACL2 HAS2 HCFC1R1 HELLS HELZ HERC2 HES1 HES2 HEY1 HIBCH HILPDA HK2 HMGB2 HMGN2 HMGN3 HMGN5 HMMR HNRNPA0 HOMER1 HOOK1 HP1BP3 HPRT1 HSBP1L1 HSPA4 HSPA6 ICE2 ID1 ID3 IDH2 IDI1 IER2 IFI6 IFITM1 IFNGR1 IFT81 IFTAP IGFBP3 IGFBP4 IGFBP7 IL1R1 IL32 IL6ST INHBA INHBB INSIG1 INSIG2 INSL5 IQGAP2 IRF1 IRF6 ISG20 ISOC1 ITGA2 ITGB4 ITGB8 ITM2B ITPR1 ITPR2 ITPRID2 JPH1 JPT1 JUNB JUP KARS1 KCNN4 KCTD1 KCTD9 KDM3A KDM7A KHDC4 KIF11 KIF13A KIF14 KIF18A KIF23 KIF2C KIF3A KIT KLF13 KLF2 KNL1 KNSTRN KRT14 KRT16 KRT17 KRT18 KRT19 KRT6A KRT6B KRT80 LACTB LAMB1 LAMB3 LAMC2 LAP3 LAPTM4B LARP6 LBH LEMD1 LEO1 LGALS1 LGALS3BP LGALSL LIAS LIMA1 LMCD1 LMNB1 LNPEP LOX LOXL2 LPCAT3 LRATD2 LRP1 LRRCC1 LRRFIP1 LUM LYN LYPD3 LYRM7 LYSMD3 MAD2L1 MAFK MAGED1 MAGED2 MAL2 MAML2 MAP1LC3B MAP4K4 MAP9 MAPRE3 MARCKS MATN2 MAX MBTPS1 MCM6 MDFI MDFIC MDK MEF2C MESD MESP1 METRN METTL23 MFAP1 MFAP5 MFGE8 MGAT1 MGST3 MIA MIMS1 MKI67 MKRN1 MLEC MME MMP7 MNAT1 MNS1 MOXD1 MPG MPHOSPH6 MPV17L2 MPZL1 MRAS MRC2 MRPL12 MRPL43 MRPL50 MRPL58 MRPS15 MRTO4 MSANTD4 MSH3 MSLN MSMO1 MT-ATP6 MT-ATP8 MT-CO2 MT-CO3 MT-CYB MT-ND1 MT-ND3 MT1E MT1F MT1G MT2A MTARC1 MTFR1L MTHFD2 MTHFD2L MTREX MTUS1 MUC1 MX1 MXD4 MXI1 MXRA5 MXRA7 MXRA8 MYC MYL11 MYO5B MYO5C MYO6 MYOF MZT2A NAMPT NANS NARF NAT14 NAV1 NCAPD2 NCAPG NCAPG2 NCBP2 NCMAP NCOA2 NDC80 NDRG1 NDUFA8 NDUFAF8 NECTIN4 NEK2 NET1 NFASC NFATC1 NFKBIA NFKBIZ NHERF2 NIBAN2 NICOL1 NINJ1 NINJ2 NME4 NOL11 NOL7 NOP10 NOPCHAP1 NPAS2 NR2C2AP NR2F2 NR4A1 NR4A2 NRARP NRP2 NRXN2 NTRK2 NUDC NUF2 NUSAP1 OGN ORC6 OSMR OXCT1 OXLD1 PAFAH1B3 PAK1IP1 PALLD PALMD PARD6G PARP4 PARP9 PAWR PBK PBX1 PCBD1 PCCA PCLO PCNX4 PDE3A PDE4B PDE4D PDE5A PDIA5 PDLIM7 PDZK1IP1 PEG10 PELI1 PEPD PERP PFDN1 PFKFB3 PFKP PFN2 PGM2L1 PHACTR4 PHAX PHLDA1 PHLDA2 PHLDA3 PHLDB2 PHTF2 PI3 PIAS3 PIK3R1 PITHD1 PITX1 PKIB PKP1 PKP4 PLA2G4A PLAUR PLCB4 PLEC PLEKHA5 PLK2 PLK3 PLOD2 PLP2 PLPP1 PLS1 PLS3 PLXDC2 PLXNB2 PMEPA1 PMM2 PMP22 PNP PNRC1 PNRC2 PODXL POLD4 POLE3 POLR2E POLR3GL PPDPFL PPIC PPM1L PPP1R2 PPP6R2 PRC1 PRELP PRKAG2 PRP4K PRPSAP1 PRRC1 PRRG4 PRRX2 PRXL2A PSAT1 PSMB9 PSMC5 PSMD1 PSMD12 PSMG4 PSTPIP2 PTGES2 PTGFR PTGR1 PTGS2 PTHLH PTMS PTN PTRHD1 PTTG1 PTTG1IP PTX3 PURA PWWP2A PXDC1 PYCARD QSOX1 R3HDM1 RAB11FIP1 RAB25 RAB29 RAB3D RAB3GAP1 RAB8B RABGAP1 RAC3 RAD23B RAD50 RAD51AP1 RAI14 RALGPS2 RARRES1 RASGEF1A RBCK1 RBM18 RBP1 RC3H2 RCAN1 RCAN3 RDH10 RECK REEP5 RELB RERG RGS10 RHOB RHOBTB3 RHOV RICTOR RIOK1 RIOK2 RIPK2 RLF RNASEH2C RNF152 RNF20 RNF213 RPA2 RPL13 RPL38 RPS27L RPS6KA1 RRAS RRM1 RSRP1 RTF1 RWDD3 S100A1 S100A10 S100A13 S100A14 S100A2 S100A4 S100A6 S100P SACK1D SAPCD2 SAR1B SASS6 SCCPDH SCNN1B SCO2 SCPEP1 SCRG1 SCX SDC1 SDC2 SDC4 SDCBP2 SDHB SEC11C SEH1L SELENBP1 SENP7 SERPINB2 SERPINB5 SERPINE2 SERPINH1 SERTAD4 SESN3 SEZ6L2 SF3A3 SFRP1 SFRP2 SGCE SGK1 SGO1 SGO2 SH3BGRL SH3BP5 SH3PXD2A SIRT7 SIX1 SIX4 SKA2 SKIC3 SLC16A3 SLC23A2 SLC25A37 SLC25A4 SLC27A5 SLC2A1 SLC31A1 SLC39A10 SLC39A14 SLC40A1 SLC51A SLC66A3 SLC6A14 SLC6A8 SLC71A2 SLK SMAD5 SMAGP SMARCA1 SMC2 SMC4 SMCO4 SMIM13 SMIM14 SMOX SMS SMURF2 SNAI1 SNAI2 SNRNP25 SNX10 SOCS3 SOCS6 SOD2 SOX9 SPAG16 SPARCL1 SPATA33 SPG7 SPINK6 SPON1 SPON2 SPPL2A SPTBN1 SQLE SRD5A1 SRFBP1 SRGAP3 SRP14 SRP68 SRPRA SRRM1 SSBP2 SSBP4 SSR1 ST3GAL1 ST8SIA4 STC2 STEAP1 STK17A STK24 STMN1 STX12 SUGP2 SUN1 SUN2 SURF2 SVIP SWAP70 SYAP1 SYF2 SYNE2 SYNGR2 TACC1 TACC3 TACSTD2 TAF12 TAMALIN TBC1D7 TCF4 TCF7 TEAD2 TECR TENT5A TENT5B TFAP2A TFCP2L1 TFDP2 TGFBI TGFBR1 THBS3 THEM4 THOC6 TIGAR TIMM21 TIMP1 TIPARP TJP1 TK1 TLE4 TLK2 TM4SF1 TMBIM1 TMEM106C TMEM14A TMEM14C TMEM167A TMEM222 TMEM237 TMEM238 TMEM259 TMEM265 TMEM35B TMEM45A TMEM50A TMPO TMSB10 TMX4 TNC TNFAIP2 TNFAIP3 TNFAIP6 TNFAIP8 TNFRSF11B TNFRSF12A TNFRSF18 TNNT1 TOP2A TOR3A TPD52 TPD52L1 TPM1 TPM2 TPMT TPX2 TRAF7 TRAPPC2L TRIB1 TRIB3 TRIM47 TRNP1 TROAP TRPM7 TSC22D2 TSHZ2 TSLIG3B TSPAN18 TST TTF2 TTYH1 TUBA1A TWIST1 TWSG1 TXLNA TXN TYMP TYMS UACA UBAP1 UBE2B UBE2D2 UBE2I UBE2K UBE2T UGDH UGGT2 UPK3BL1 UPP1 UQCC5 UQCRQ USP3 USP48 USP53 USP54 USP8 UTP25 UTRN VAMP5 VCAN VCF1 VCF2 VEGFA VIM VMP1 VPS4B VTI1B WBP2 WDR36 WDR45B WEE1 WIPI1 WNT11 XPA YAP1 YOD1 YPEL3 YTHDC2 YTHDF2 ZC3H18 ZCCHC10 ZCCHC9 ZFP36 ZFPM1 ZMIZ1 ZNF462 ZNF511 ZNF532 ZNF593 ZNF714 ZNF770 ZNF83 ZPR1 ZWINT
Column: 41698_2024_723_MOESM7_ESM.xlsx-Supplementary_Data6-Supplementary_Data6_Differentially_expressed_genes_DEGs_for_each_cluster_in_Post1_cancer_cells

Genes (1316): A1BG A2M AAMDC ABCB6 ABCC1 ABCC9 ABCD3 ABI1 ABL2 ACAN ACAT2 ACO2 ACVR1 ADAM10 ADAM9 ADAMTS1 ADGRG1 ADI1 ADM AFF4 AFTPH AGGF1 AGO2 AGPAT5 AGPS AHNAK2 AHR AIFM1 AIRIM AK4 AKAP13 AKAP7 AKR7A2 ALCAM ALDH7A1 ALDH9A1 ALX4 ALYREF AMIGO2 ANAPC11 ANAPC16 ANGPTL4 ANKLE2 ANKRD10 ANKRD11 ANKRD28 ANKRD35 ANKZF1 ANO1 ANO6 ANTKMT ANTXR1 ANXA1 AP1S1 AP1S2 AP2S1 AP3B1 APC APOE APRT AQP3 AQR ARB2A ARFGEF2 ARFRP1 ARHGAP21 ARHGAP29 ARHGDIA ARHGEF7 ARID1A ARID5B ARL13B ARL16 ARL4D ARPC1B ARRDC3 ARTN ARV1 ASL ASPSCR1 ATMIN ATOX1 ATP5F1D ATP5IF1 ATP5MC1 ATP5MC3 ATP5MF ATP5PD ATP6V1C2 ATP6V1D ATP6V1G1 ATPAF1 AURKAIP1 AXIN1 B2M B4GALT4 BABAM1 BAD BAG1 BAMBI BASP1 BATF3 BAZ2B BBC3 BCAR3 BCL6 BCR BEX3 BGN BHLHE40 BICD2 BID BIRC5 BLOC1S1 BMP2 BNIP2 BNIP3 BNIP3L BORCS8 BPHL BRD8 BSDC1 BSG BST2 BTBD3 BTG2 C19orf33 C1GALT1 C1R C1S C1orf21 C22orf39 C5orf24 C5orf46 CA2 CA5B CA9 CACNA2D1 CALCA CALCB CALCRL CALD1 CALM2 CALM3 CALML4 CAMK2N1 CAPG CAPN2 CAPZB CARD19 CARHSP1 CASK CAST CAV1 CAVIN1 CAVIN3 CBR1 CBX4 CBY1 CCDC112 CCDC137 CCDC34 CCDC47 CCDC71L CCN3 CCND1 CCNH CCNI CCNT1 CCPG1 CD320 CD44 CD55 CD58 CDC42EP5 CDH1 CDH19 CDH3 CDK5 CDKN1A CDKN1C CDKN2C CDKN2D CDYL CENPF CENPW CENPX CEP15 CEP350 CEP95 CETN3 CFB CFH CHCHD10 CHD2 CHEK1 CHI3L1 CHMP1A CHP1 CHPT1 CHST3 CHSY1 CHURC1 CIBAR1 CISD3 CKB CKS2 CLCF1 CLDN4 CLEC11A CLEC2B CLEC7A CLIC3 CLIC4 CLIP1 CLMN CLU CMTM6 CNDP2 CNN2 CNN3 CNTLN COA3 COA4 COA5 COBLL1 COL1A2 COL3A1 COL6A1 COL6A2 COMT COPS2 COPS5 COPS7A COPS9 COPZ2 COQ4 COQ9 COX20 COX4I1 COX5B COX6C COX7C CP CPE CPEB2 CPNE8 CPSF6 CRABP1 CRABP2 CREB3 CREBBP CREBRF CRELD2 CRIP1 CRYAB CSKMT CSRP2 CSTA CSTB CSTF3 CTDSPL2 CTSD CTSL CTSV CUL5 CUX1 CXCL16 CYB561 CYB5A CYBRD1 CYC1 CYLD CYP51A1 CYREN CYTH3 CZIB DBI DBNDD2 DCAF7 DCN DCP2 DCPS DCTN3 DCUN1D5 DCXR DDAH2 DDIT3 DDR2 DDX42 DDX46 DDX5 DECR1 DEF8 DENND2C DEXI DFFA DGCR6L DGKZ DHFR DHRS4L2 DHX29 DIAPH2 DIO2 DLGAP4 DMAC1 DMXL1 DNAJC8 DNPH1 DPM3 DPYD DPYSL2 DPYSL3 DSC2 DSEL DSG3 DSP DST DTWD1 DUS1L DUSP2 DYNC2LI1 DYNLT2B DYNLT3 DYRK1A DYRK3 EBP ECE1 ECEL1 ECI1 ECI2 ECPAS ECSIT EDEM1 EDEM2 EEF1E1 EFEMP1 EFNA4 EFNB2 EGFR EGLN3 EGR1 EGR3 EHD2 EID2 EIF2AK4 EIF2B5 EIF2S1 EIF3I EIF3J EIF3K EIF4G3 ELF3 ELL2 ELN ELOA ELOB EMB EMC4 EMC8 EMP1 EMP2 EMP3 ENO2 EPB41L2 EPHX1 EPS8 ERI1 ERLIN2 ERO1A ERP44 ESYT2 ETF1 ETFB ETFRF1 EXOSC3 EXOSC4 EZR F12 FABP5 FAHD2A FAIM FAM13A FAM171B FAM229B FAM53C FASTK FBLN1 FBN2 FBXO9 FBXW2 FCGRT FDCSP FDPS FDX1 FEZ2 FGD6 FGF2 FGFBP2 FH FHL2 FIBIN FIBP FKBP10 FKBP11 FLAD1 FLNA FMC1 FNBP1 FNBP4 FNDC3B FNIP1 FOLR1 FOXC1 FOXJ3 FOXN2 FRMD6 FSTL1 FUBP1 FXYD3 GABARAPL1 GABARAPL2 GADD45A GADD45B GADD45GIP1 GALNT18 GAS6 GATAD2A GATD1 GBE1 GCDH GCHFR GCNT1 GCNT2 GCSH GEM GEMIN6 GET3 GFER GFOD1 GJB2 GJB3 GLI3 GLI4 GLIPR2 GLIS3 GLS GLYATL2 GNAQ GNG11 GOLGA8B GOLM2 GPAA1 GPATCH4 GPC3 GPC6 GPRC5A GPT GPX8 GRB2 GSN GSTK1 GSTM3 GSTO1 GSTO2 GSTP1 GTF2A2 H1-0 H1-2 H1-3 H2AC25 H2AC6 H2AX H3-3A H4C3 HACL2 HAS2 HCFC1R1 HDAC1 HDDC2 HELLS HELZ HERC1 HERC2 HES1 HEY1 HGS HIBADH HIBCH HILPDA HINT2 HK2 HLA-DRB1 HMG20B HMGB3 HMGCS1 HMGN2 HMGN3 HMGN5 HMOX2 HNRNPA0 HOMER1 HOMER3 HP1BP3 HPRT1 HRAS HSBP1 HSBP1L1 HSD17B10 HSD17B4 HSPA2 HSPA4 HSPA6 HSPA9 HSPG2 HTATIP2 HYAL2 HYI ICE2 ID1 ID3 IDH2 IDS IER2 IER5L IFI6 IFT172 IFT20 IFT81 IGBP1 IGF2BP2 IGFBP3 IGFBP4 IGFBP5 IGFBP7 IGFL2 IL32 IL6ST IMPA2 INHBA INHBB INIP INSIG1 INSIG2 INSL5 IP6K2 IRF1 IRF6 ISG20 ISOC1 ITGA2 ITGA5 ITGB4 ITGB5 ITGB8 ITM2B ITPA ITPR1 ITPRID2 ITPRIP JAG1 JMJD1C JMJD6 JMJD8 JPT1 JUNB JUP KARS1 KCNJ8 KCNN4 KDM3A KDM7A KDSR KGD4 KIF13A KIF22 KIF3A KLF13 KLF5 KLHL24 KLHL42 KPNA2 KRT14 KRT16 KRT17 KRT19 KRT6A KRT6B KRT81 LACTB LAD1 LAMA3 LAMB1 LAMB3 LAMC1 LAMC2 LAMTOR1 LAP3 LARP6 LBH LEMD1 LGALS1 LGALS3BP LGALSL LIAS LIMA1 LIMS1 LMCD1 LNPEP LOC102724023 LOX LOXL2 LPP LRATD2 LRP1 LRP6 LRRFIP1 LSM10 LSM4 LUC7L LUC7L3 LUM LURAP1L LY6D LYN LYPD3 LYPLA2 LYRM7 LYSMD3 LZIC MACF1 MAD2L1 MAFG MAFK MAL2 MAP1LC3B MAPRE3 MARCKSL1 MARK3 MAX MBTPS1 MCM6 MDFI MDFIC MDH1 MDK MDM2 MDM4 MED31 MEF2A MESP1 METRN METTL23 MEX3C MFAP1 MFGE8 MGAT1 MGAT5 MGST1 MGST2 MGST3 MIA MICAL2 MICOS10 MIMS1 MKNK1 MKNK2 MKRN1 MME MMP7 MNAT1 MORC3 MOXD1 MPC1 MPG MPHOSPH6 MPST MPV17L2 MRAS MRC2 MRPL11 MRPL12 MRPL16 MRPL28 MRPL35 MRPL38 MRPL41 MRPL43 MRPL50 MRPL55 MRPL58 MRPS12 MRPS15 MRPS16 MRPS21 MRPS25 MRPS28 MRPS33 MRPS34 MRPS7 MRPS9 MRTFA MRTO4 MSH6 MSLN MSMO1 MSRB2 MT-ATP6 MT-ATP8 MT-CO2 MT-CO3 MT-ND1 MT-ND3 MT-ND4L MT1E MT1G MT1X MTFR1L MTHFD1L MTHFD2 MTHFD2L MTIF2 MTLN MTMR3 MTREX MUC1 MXD4 MXI1 MXRA5 MXRA7 MYC MYCBP MYL11 MYL6B MYO1B MYO1E MYO5B MYOF MYSM1 MZT2A NANS NAPRT NARF NAT14 NCBP2 NCBP2AS2 NCK2 NCMAP NDRG1 NDUFA11 NDUFA2 NDUFA7 NDUFA8 NDUFAF8 NDUFB1 NDUFB10 NDUFB3 NDUFB7 NDUFS5 NDUFS6 NDUFS7 NDUFS8 NDUFV1 NECTIN2 NEK7 NET1 NFASC NFATC1 NFIX NFKBIA NFKBIZ NFU1 NHERF1 NHERF2 NHSL3 NIBAN2 NKTR NMB NME3 NME4 NMRAL1 NNMT NOD2 NOL11 NOP10 NPAS2 NPEPPS NPRL3 NQO1 NR2F2 NR4A1 NR4A2 NRARP NRP2 NSL1 NT5DC2 NTHL1 NTRK2 NUCB2 NUDC NUDT1 NUDT16L1 NUPR1 NUSAP1 ODC1 OGA OGN OGT ORMDL1 OSBPL1A OSMR OTUD3 OXCT1 OXLD1 P2RY1 P3H2 P4HA2 PAFAH1B3 PAK1IP1 PALMD PAM PAM16 PAQR4 PARD6G PARP4 PBDC1 PBX1 PCBD1 PCDHGA10 PCLAF PCNX4 PCSK1N PDCD2 PDE4B PDE4D PDHA1 PDK1 PDK3 PDLIM4 PDLIM7 PDZD11 PDZK1IP1 PEBP1 PELI1 PEPD PER2 PERP PFDN1 PFKFB3 PFKP PGM2L1 PGRMC1 PHACTR4 PHAX PHF19 PHF3 PHGDH PHLDA1 PHLDA2 PHLDA3 PHTF2 PI3 PIAS3 PIK3R1 PIM1 PIN1 PITHD1 PITX1 PKD1 PKIB PKN3 PKP1 PKP3 PLA2G12A PLA2G4A PLAUR PLCG2 PLEC PLEKHF1 PLEKHJ1 PLK2 PLK3 PLOD2 PLP2 PLPP1 PLS3 PLXNB2 PMEPA1 PMF1 PMM2 PMP22 PMVK PNKD PNPLA2 PNRC2 POLE3 POLR1G POLR2E POLR2L PON3 POP4 PPP6R2 PRADC1 PRDM1 PREPL PROM2 PRP4K PRPF4 PRPSAP1 PRRX2 PRXL2A PSAT1 PSMB2 PSMB8 PSMB9 PSMC5 PSMD12 PSMD8 PSMG4 PTCD3 PTGES PTGES2 PTGFR PTGR1 PTGS1 PTGS2 PTHLH PTMS PTN PTPN12 PTPN14 PTRHD1 PTTG1 PTTG1IP PURA PWWP2A PXDC1 PYCARD PYCR1 QSOX1 R3HDM1 R3HDM4 RAB11FIP1 RAB13 RAB25 RAB32 RAB3GAP1 RAB8B RABGAP1 RAC3 RAD18 RAD23B RAD50 RAI14 RAP2B RAPGEF5 RARRES1 RASGEF1A RBM18 RBM4 RBM42 RBP1 RC3H2 RCAN1 RCAN3 RDH10 RDH11 REEP5 RELB RESF1 REXO4 RFC2 RFXANK RGS19 RHOBTB3 RHOV RICTOR RIOK1 RIOK2 RIPK2 RLF RMDN1 RNASEH2B RNASEH2C RND3 RNF145 RNF152 RNF19B RNF213 RNF24 RPA2 RPA3 RPL13 RPL38 RPL39L RPP38 RPS6KA3 RRAS RRM1 RSL24D1 RSRP1 RTF1 RTL8C RUNX3 RUVBL1 RUVBL2 RWDD3 S100A13 S100A2 S100A4 S100P SAA1 SAC3D1 SAP30BP SAR1B SCCPDH SCD SCNN1B SCO2 SCPEP1 SCX SDC2 SDCBP2 SDF2L1 SDHB SDHC SDHD SEC11C SEC14L1 SEC61B SELENBP1 SENP7 SEPTIN9 SERF2 SERINC1 SERPINB1 SERPINB2 SERPINB5 SESN3 SESTD1 SETD2 SETD5 SEZ6L2 SF3A3 SFRP1 SFRP2 SFXN4 SGK1 SH2D3A SH3BP5 SH3KBP1 SH3PXD2A SIGIRR SIKE1 SIRT1 SIRT7 SIX1 SKA2 SKIC3 SKP1 SLC15A4 SLC16A1 SLC16A3 SLC20A1 SLC23A2 SLC25A4 SLC27A1 SLC2A1 SLC31A1 SLC39A10 SLC39A14 SLC5A3 SLC6A8 SLCO4A1 SLIRP SLK SMAP1 SMARCA1 SMCO4 SMDT1 SMIM12 SMIM13 SMIM14 SMOX SMS SMURF1 SMURF2 SNAI1 SNAI2 SNAPC1 SNF8 SNRNP25 SNRNP40 SNRPA SNX10 SNX8 SOCS3 SOCS6 SOD2 SOWAHC SOX6 SOX9 SPARCL1 SPATA13 SPATA33 SPDL1 SPEN SPINK6 SPON1 SPON2 SPPL2A SQLE SRD5A1 SRFBP1 SRI SRP14 SRP19 SRP68 SRPRA SRRM1 SRSF4 SSBP4 SSNA1 SSR1 ST3GAL1 STC2 STEAP1 STK17A STMN1 STRBP STUB1 STX16 STX18 SUCLG1 SUGP2 SUMO2 SUN1 SURF2 SVIP SWAP70 SYAP1 SYF2 SYNE2 SYNGR1 SYNGR2 SYNM TAF12 TAMALIN TANK TBC1D7 TCEA3 TEAD2 TENT4A TENT4B TENT5A TENT5B TEX9 TFAP2A TFRC TGFBI TGFBR1 THOC6 THUMPD2 TIGAR TIMM13 TIMM17B TIMM21 TIMM8B TIMM9 TIMMDC1 TIMP1 TINAGL1 TIPARP TJP1 TK1 TLE4 TLK2 TM4SF1 TMEM106C TMEM14A TMEM14B TMEM14C TMEM160 TMEM167A TMEM222 TMEM259 TMEM265 TMEM45A TMEM50A TMEM50B TMEM87A TMPRSS11E TMPRSS3 TMSB10 TNC TNFAIP3 TNFAIP6 TNFRSF11B TNFRSF12A TNFRSF18 TNNT1 TOP2A TOR3A TPD52L1 TPM1 TPM2 TPM4 TPMT TPST1 TRABD TRAF7 TRAPPC2L TRAPPC3 TRAPPC4 TRAPPC6A TRIB1 TRIB3 TRIM4 TRIM47 TRIO TRIP10 TRNP1 TRPM7 TSLIG1 TSLIG3B TSPO TST TSTD1 TTYH1 TUBA1B TUBB TUSC2 TXN TXN2 TYMS TZMP1 UBE2B UBE2D2 UBE2I UBE2K UBE2T UBN1 UBTF UGDH UPK3BL1 UPP1 UQCC2 UQCC5 UQCR10 UQCRFS1 UQCRQ UROD UROS USP3 USP48 USP54 USP7 USP8 UTP25 VAMP8 VASN VAV3 VCAN VCF1 VEGFA VMP1 VOPP1 VPS28 VPS4B VTI1B WASHC3 WASL WBP2 WDR18 WDR36 WDR4 WDR45B WFDC2 WIPI1 WNT11 WNT5B XAF1 XPA YAP1 YEATS2 YIF1B YOD1 YTHDC2 YTHDF2 ZBTB1 ZBTB20 ZC3H18 ZCCHC10 ZCCHC17 ZCCHC9 ZFP36 ZFPL1 ZFPM1 ZFTRAF1 ZFYVE16 ZKSCAN1 ZMIZ1 ZMYM4 ZNF251 ZNF292 ZNF385A ZNF430 ZNF480 ZNF511 ZNF532 ZNF593 ZNF749 ZNF770 ZNF83 ZNRD2 ZRANB2
Column: 41698_2024_723_MOESM8_ESM.xlsx-Supplementary_Data7-Supplementary_Data7_Differentially_expressed_genes_DEGs_for_each_clone_in_Post1_cancer_cells

Paper: PMC11450160 (part 2 of 2)
